Paper: PMC12246407
Gene lists read by software from the paper's tables and supplementary files (Rummagene). Names were converted to human gene symbols, whatever the organism studied; row order is not kept.

Column: 41467_2025_61700_MOESM1_ESM.pdf-0-ID
Genes (8): C2, C3, C4A, C5, C6, C7, SLC10A4, SLC10A7
